Source: Rummagene, which extracts columns of genes from supplementary tables. Genes are given as human symbols even where the study used another organism, and not in the table's order.

Genes (752): NOX4 ID4 ITGA11 SSC5D CALM1 COL8A1 PLXDC1 PLAUR PKN1 ANXA2 HCFC1R1 EEF2K HSP90AA1 MBNL2 PLPP1 FGF7 CRAT SMOC1 IRF1 HNMT PRRG1 MTR LIFR PLEKHA2 CCL2 SERTAD3 MMP14 CXCL2 ITSN1 GEM CTDSPL DCTN2 TNFSF13B TGFBR2 MT-ND6 HLA-B KAZN ATP1B3 RPL36A BTG2 IGSF10 RAB32 PERP LIMS2 ANGPT1 RIPOR3 ADAMTSL4 VIT CAPN2 MEGF6 ABCA1 GNB4 TUBB6 WTAP JUNB ITGB1BP1 EBPL ALDOA LCA5 PTP4A2 F10 SELENOW GALNT16 SLC9A9 CAV1 RHOQ LGALS1 BNC2 RARRES1 FBXL7 MAP1B CLSTN2 RNF24 MT1M ZFP36 KRAS CNN3 PLAGL1 JUN PLSCR1 MAP4K3 TSC22D2 GPRC5A C7 HERPUD1 ARHGAP6 TMEM176A CYB5R3 S100A4 SLC2A3 AHNAK2 CSNK1E C15orf61 RGS10 XG APPL2 VCAM1 TSPAN8 FAM13A LRMDA ITGA5 NFATC2 YWHAH DDIT4 ERRFI1 HSPA1A PCSK5 STK17B SESTD1 RARG CLSTN3 ZRANB2 GLT8D2 FOS PPM1B GSN CTSS LTBP2 SNX21 CHLSN HACD3 FGFR1OP2 TCEA3 CRIP1 KANK1 TNFAIP6 S100A10 TUBA1C IRAK3 TIMP2 CSRNP1 MASP1 KCNE4 PLP2 IL1R1 TTC14 MCFD2 C1R NID2 UACA ACTG1 IFITM2 GNG11 PPP1R15A USP53 ATP2B4 TAGLN2 CFAP69 HSPB2 ACKR3 IGFBP6 BICC1 CALD1 MAFB ZBTB16 ACTN1 CCND1 TNNT3 COL6A3 EFHD1 TAGLN LBH ACSL1 LRRC32 EMP3 PLAAT3 AHNAK PNISR HTRA3 CEBPD PRELP MATN2 ABCC2 FRZB EFNA5 SLC7A6 OLFML2A CD276 VIM MT1X PPP1CC IER5 ATP8B4 SH3BGRL3 PTX3 PSME2 SH3RF1 AOX1 GPX3 STEAP2 PEAK1 IFITM1 CRLF1 METRNL TMSB10 WDR45 CYBA LSAMP CDK2AP1 TAX1BP3 ARF6 PDPN MYC LPL LARP6 IMMP2L CD248 VCAN RERG LMO3 CRIP2 CXCL14 NFIL3 MT2A SPARCL1 ZNF385A PAMR1 LMNA TNFSF10 CFB MID1IP1 CLIC1 NME1 IL32 DDAH2 TMSB4X TUBA1A NEGR1 CAVIN3 CXCL12 EIF1B DUSP1 NRDC MED13L PKM PUM3 ZFP36L2 PIAS1 NR4A1 FOSB IRX1 TXNRD1 MMP2 GFRA1 VEGFC STK3 HPGD PTPRG VASN C6orf120 H4C3 PALM IGF1 PLA2G2A SLC29A1 TMEM64 SYNPO2 IGSF8 NEK6 KLF4 TRIP10 CCN5 C17orf58 PLAU GADD45B AMD1 MAP1LC3C VMP1 UBE2S NIPAL2 HSD3B7 SH3PXD2B ABLIM1 ANKRD36B CD36 STAT2 SOCS1 ACVR2A COL3A1 CPB1 H3-3B SQSTM1 CD302 ARHGAP20 TNFSF12 KLF3 SRSF7 SPARC EDEM3 HIF3A PODN NFKBIZ CDC42EP2 IFI35 CLIP4 ISM1 FHIT MGP CST3 SLCO3A1 ORAI3 SLIT3 GAS7 BTG1 IER2 SLPI CAMK1D OSMR PHC2 FHL2 SULT1A1 PLXDC2 SAMHD1 GPX4 LGALS3 SIGIRR SLC27A3 SDC2 PKIG SULF2 MYCBP2 PTGFR HEXD SETBP1 TWF2 MAML2 GGT5 AGAP1 NFYB RHOB SH3GL1 C1QTNF2 ILK ABL2 RHOC BSG PPL PIM1 SBF2 FEZ2 MRPS6 ATF3 ASPN KLHL29 FNDC1 STEAP4 H2AZ1 STAT1 PI16 SPATA6 PCOLCE2 UQCC2 SAT1 SORBS3 MGLL TMEM106C EHBP1 TTC3 A4GALT AKR1C1 NABP1 DHRS3 R3HCC1 SVEP1 RBMS3 MMP23B PLSCR4 DBN1 ADIRF ARHGAP26 CSRP1 ARL4D MEST KLF2 LRRFIP1 APOC1 ECM1 C1S RPS20 ZC3HAV1 DKK2 ZEB1 CD74 DMD MEDAG NEU1 PIR DLGAP4 ADA FAM50A AHR CD44 IDS EMP1 HEG1 COL4A2 ZFP36L1 STOM NNMT PDGFD NPR3 INMT RAD51B THY1 TCP1 MPST CYS1 CAVIN1 CNN2 ARHGAP29 TUBB4B FIBIN CHST7 CD9 TUBB2A UAP1 PTPRM PARD3B CAPG MRTFA SNX7 GNG2 LEPR JUND HSPG2 ROBO2 NDRG2 BAG3 TXNIP DDR2 DENND2B BASP1 H2AX IGFBP7 LUC7L3 STAT3 TSPAN3 H1-10 SFRP1 CALHM2 SNAI2 ECE1 STEAP1 MFAP2 PSMB9 CD58 RNPC3 CP CMTM8 COQ10B STX4 LAPTM4B ADCY3 CBR3 ELN TASP1 RHOA MGST3 PFKL LMCD1 FABP4 MARCKS CD109 STXBP6 FMO2 DPYSL2 B2M PLCB1 SOCS3 PRXL2C HLA-DPA1 ID1 PHLDA1 MYO1C SEPTIN11 EIF4A3 CDKN1A SLC25A13 PLAAT4 AZI2 CBR4 ZNF706 RASD1 SMPDL3A PTGDS NFKBIA NTAN1 GCHFR FXYD5 AUP1 NKTR TNMD JADE1 LTBP4 SPON1 ETV6 CD151 SVBP KLF10 ST3GAL4 NAMPT PPP1R14B S100A6 DEPTOR CYGB S100A16 EMILIN1 TMEM37 SESN1 CMTM3 ROBO3 ERAP2 NCAM2 SIL1 ANXA1 ENPP2 TNFRSF1A NR1H3 CDH11 IL33 SDC3 PAWR CLDN11 TRIM22 PLA2R1 ADAMTS5 CCN2 FN1 MAFF FOXO3 TMEM176B ADI1 FBLN5 EPS8 ADAMTSL1 CRABP2 ANKRD36C PDGFRB LENG8 NEXN C1orf54 ALPL BHLHE40 FAM110B GUK1 FAM13C TPBG CAMK2N1 PIP4P2 ACTB DBNDD2 OAF COL15A1 TWIST1 DDX5 ITM2A SYNGR1 IFITM3 NAV1 MID1 OPTN AKR1C2 N4BP2L2 PCNX1 GPNMB RHOBTB3 MSX1 SERPINA5 EPSTI1 VPS13D MYL9 COL6A1 SMOC2 BRD2 C1RL LRP1 SERTAD1 DDIT3 NLGN1 KIF5B GALNT15 COL4A1 REV3L CRIM1 CSGALNACT1 KRT222 TMEM45A WASF3 FSTL3 SERPINE2 TIPARP KLF6 MAP1A TMEM204 POLE4 DPYSL3 RAB8B BIN1 TNXB MAN1A1 SOX4 PTMS FKBP5 SPECC1L IER5L C11orf96 SNTB2 TNC EFEMP1 ABCA10 PLK2 TPGS1 ANGPTL2 HTRA1 ALDH1A1 IGFBP3 FTO PLEC UBE2E3 NCALD TAF1D PLXNA4 DSE MXRA5 CITED4 MYADM MARVELD1 PALLD SERPINB6 RPS29 IFI6 MPG CKB ZNF503 LHFPL6 FTH1 EGR1 CD55 YWHAZ CD34 ITIH5 PHACTR2 IER3 CTSC MARCHF2 FABP5 IGFBP5 SPON2 IGF2 TMEM165 EIF1 LAMA2 CERCAM CTSD VEGFB GAS1 SFRP2 PTPRS VGLL3 CLEC3B SLC5A3 HSPA1B TMEM150A EMCN SPRYD3 TMEM35B MDK DNAJA1 CDC42EP4 MCL1 TPPP3 SYNE2 LMO7 EHD2 ANXA4 IFRD1 RARRES2 FAM120B TEAD1 ANXA5 TNFAIP2 GSTM3 VAT1 MYLIP CNTFR CIZ1 SYNE3 PPP1R10 C3 USP33 SRPRB CPZ PLTP CYSTM1 LAP3 FBXO42 LRRN3 DNAJB1 CYP26B1 SFXN3 PTGIS HSP90B1 RAMP2 HLA-DRB1 DBP HMGN2 MT1G PKDCC TMEM47 UBC A2M DEPP1 CCNL1 TXN HSPA8 RAB3IL1 MT1E PCBD1 MAP2K3 TGFB1I1 IMPA2 SPSB1 RUNX1T1 NPY1R ABHD5 PTGES MAP7D3 SNED1 CREB5 CEBPB SFT2D2 ELL2 CYP7B1 SRSF3 CACNA1C AADAC SLC1A3 NIBAN1 SMS KLHDC8B TRIM47 ABCA6 NHLRC3 CAMK2D MLF1 PDZRN3 ABCA8 CPE GLIPR2 GAS6 LAMB1 G0S2
Column: CTM2-16-e70918-s003.xlsx-Table_S3_ASC_c2_molecular_signa-Unnamed_1

Genes (2003): GALNT16 ABCA10 TIMM8B LMOD1 SERPINH1 IDH1 CYB5D2 TMEM218 SLC39A6 ANGPTL2 HYCC1 SLC10A3 AARSD1 PCDH9 GALNT2 CDC42EP2 KHDRBS3 PIGT SNX3 MYOC UST RRBP1 GET1 SLC25A3 SH3GLB2 SFRP4 SLC27A3 WDR18 MICU3 MRPS14 CES1 BAD C15orf40 CD47 TMED1 PHF3 FKBP8 MTX1 USP53 HSPB6 GPAA1 FRMD6 VEGFC DNPH1 AKR1C2 MYDGF MMP2 RND3 PLBD2 CDADC1 SLC25A1 NEU1 CITED4 BPNT2 IPO5 CALHM2 IFI27L1 RTL8A FLRT2 SULT1A1 PIH1D1 TMEM80 AP3S1 PSMB4 CKB VAT1 C8orf88 TRAM1 FKBP7 CFD ST3GAL4 SCCPDH GAS6 IGFBP5 LRRC41 OST4 FKBP3 ID4 MRPL3 TNNT3 CERS5 VGLL3 SNED1 PRRC1 MRPL11 VCAN SFT2D2 SKIC8 JUN RRAGC S100A10 FHL1 OSR2 RAB34 FKBP10 ASAP3 HEXA NTPCR RAB8B SLC39A3 EIF4EBP3 EEF1A1 AOX1 CCDC71L AK6 F10 ADH5 NFIC LAMC1 RPA3 MPV17 PLSCR4 ZBED11 CFL2 GNG12 KEAP1 CTTN COA6 SSR4 POP7 NUDT1 RWDD1 NDN PRELP LAPTM4B NAV2 GPN3 CYP7B1 IFI27L2 IDUA NIFK SETD7 MEST SF3B5 CFDP1 ZNF428 RASL11A RARRES1 RALGPS2 MRPS16 MAZ DMD TCEAL9 DNM1 TECR SOD3 CHPT1 PTGES GBA1 TMEM42 TRMT11 HAUS4 IL10RB CEP20 EFEMP1 MAP7D3 FPGS CKAP4 SNTB2 OBSL1 PAIP1 RCN3 PLAC9 BST1 CTSK IGFBP6 AEBP1 FAM120AOS MANBAL MRPL19 EBF3 SUCLG1 PGRMC1 RAB32 RBFA SAMHD1 SMIM14 ARSA OMD ABRAXAS1 FBLN7 NT5C CALCOCO1 NAE1 RBFOX2 ALG3 PLA2R1 PRDX2 RUNX1T1 PKD1 WDR45 MRPS15 SPG21 WASF3 UQCC2 PALLD NENF RPL10A ATP5MJ TMEM37 WDR46 NBN LTBR POLR2J SEC63 WASHC3 ARFRP1 SLC37A3 TMEM129 MSRB2 ZFHX4 PPIC TBC1D16 ACADS CDON SHMT2 MICU1 LAPTM4A RAI2 LRPAP1 ZRANB2 GULP1 KANK1 MYOF IGBP1 GLG1 PCMT1 CFAP410 ETFB P3H1 MCEE NHP2 TTC39C QDPR LHFPL6 MPLKIP ERLEC1 C1orf21 MRPS17 SPIN1 LSM10 SNRPE LAMA4 MIMS2 ABL2 IGF1 RPL13 SUCLA2 CUTC GFPT1 LETMD1 BACE1 F3 OLFML2B DIPK1A HP1BP3 RNF146 P4HTM TMEM179B CDKN2C CSAD PLIN3 CPB1 KITLG PCOLCE TMT1A CTSA SVIL LTBP4 HMGCL DPT ABI3BP H1-0 PBX1 COL6A1 ANKRD28 GORASP2 MXI1 PRSS23 MID1 TMEM54 SPRY2 P4HA2 GAS7 KIDINS220 GRN VCAM1 NSMCE1 CSTB ANO6 SEC11A COPS6 ADGRA2 RSL24D1 FHL2 AR MXRA5 SEC24D SPOCK1 LPAR1 MRPL58 STT3A ADAMTS12 KIFAP3 PLEKHF1 ADAMTSL4 FAM114A1 S100A11 IGSF10 ECI1 ZFPL1 SLC61A1 TENT5A TUBB TAF12 UGP2 RORA S100A13 GSTM4 NFIL3 NAA50 ENOSF1 THAP7 ANGPTL4 TNFSF13B FOSB DMAC1 MRPL18 PSAP YAP1 SDHAF3 OSMR RAB3IL1 TMEM243 PPA1 FILIP1L EMP3 TFPI HIKESHI EEIG2 IKBIP TMED9 PBDC1 KCNE4 JMJD8 MALSU1 SRPX2 ROBO1 UBXN6 ARHGAP20 CCDC32 NEXN MARCKS CPE DAAM1 DDB1 MYCBP2 MRPL38 MRTO4 FXYD1 RPL7L1 SMIM19 SEC22C PGD PMPCB DBP FARSB TMEM185A PIGH COLEC12 TMEM115 CREG1 CDK2AP1 MRPL45 RPL18A ESD RBM7 SMIM15 GRINA TM9SF1 TIMM10 MRPL43 MPG PARVA HSPB8 TGFBR3 VPS25 MATN2 TMEM64 SLC16A7 TRAPPC2L PDGFRB ST6GALNAC6 OSBPL9 GHR CUEDC2 MAP2K2 RPS15 NIBAN1 AUH SNX15 MRPL14 RPL34 VIT CAMLG EGR1 DGCR6L C11orf24 C1QTNF2 TXN CARMIL1 RNH1 LIMA1 NT5C3B PTPN9 TUBA1A RNASEH2C GDF10 THUMPD3 EBF1 PDLIM4 CLSTN1 KIZ PXDC1 ZDHHC1 SNX2 KIRREL1 UBE2D4 GPX8 TOR1A CCNG2 YPEL3 CSTPP1 POLR2C SNX21 TCEA2 MT-ND3 ECSIT ORAI3 ZNF106 CCDC14 GPX7 CLTB SKI PHYKPL LRP11 ATXN10 PTPN13 FAXDC2 FNDC3B SNX7 RPS6 INMT RPS27L PRDX6 ANKRD65 C1S MMP19 PLP2 BET1L PMM2 AKR1B1 KAZALD1 PNRC2 ZNF503 CBR3 KLF9 EPB41L3 NNMT DOCK11 COL5A1 LRP10 CD81 TMEM91 YIF1A RUVBL2 FAS SEC61G PLOD1 SDHC PDLIM2 RNF24 ITGB5 MCTS1 COA4 LGALS3 TMEM98 LNPK ANPEP SRM CYB5R3 FH HEXB CROCC FGFR1 PLEKHH2 CTSL CINP TMEM14A CACNA2D1 SEC61B OXA1L RAB9A SELENOM POLR2E EEF1G CHD3 ZNF414 ZNF302 PSMC2 C1orf122 TRIM47 AHI1 CREB3L1 RPL5 C1QBP TOMM7 CAMK2N1 MYG1 MFAP4 CAPN1 GET3 MT1M CP ZNF593 CITED2 ALKBH2 IL33 TSPAN3 DNAJC15 MAP3K20 KIF22 MRGPRF ANAPC5 MAP1A TMEM128 HSPB2 CHST12 TMEM176B CLMP MBTPS1 FST PLRG1 TPRG1L RER1 JAM3 BLVRB LRP1 VDAC3 TMEM109 CRTAP ARL4D PHB1 ABCA9 HSPG2 MGST1 TMEM14C VEGFB DDX1 MYADM PER3 EBPL JDP2 APRT C16orf89 TRIP10 FASTK TCEAL8 MT1X ARL1 PSMD3 PRICKLE1 NID1 METRNL DCLK1 WDR83OS CKS1B PTPMT1 EMILIN2 APEX1 PSMB5 RAB11FIP2 RNASE4 PHYH FBXO17 SCYL1 NAXE CAVIN3 ZMPSTE24 CCNG1 SETBP1 KDELR3 NFYB NDUFV2 RDH14 MFF SDHAF1 GLMP CYGB CXCL14 TMEM263 NEGR1 BLTP3B SMARCE1 BMPR1A TXNRD1 NDUFB11 ITGB1BP1 FTL MTFR1L STMP1 TRIM8 ADCY3 RETREG2 PKDCC PLA2G2A CD164 KRT222 GSTM1 MT-ATP6 SNX9 TMBIM4 HTRA3 ZMAT5 MFGE8 GPNMB NFIX SCPEP1 C1GALT1C1 SPRYD3 TBCK MESD MRPL20 RXYLT1 TM9SF4 MYO9A SLIT2 ARMCX3 HIC1 UBA5 ALPL BMP1 MAGED1 ALG14 ACTR10 NT5E IAH1 MAGEH1 PPP1CC SNRPD2 ITGA11 H2AJ TMBIM1 SMOC2 APOD BOC SSR2 DPF2 ECHDC2 TLE2 SH3PXD2B CDO1 GFRA1 TCP11L2 ALDH1A1 A4GALT RING1 CBY1 PKM RAD50 HDLBP CRIP1 PSMB7 TMEM248 MORN2 UBXN2A JAGN1 RWDD4 ZNF322 IL1R1 FGF7 SPAG7 KCTD3 MEIS2 ECM2 FSTL1 LDHA CNRIP1 PSMB1 TMEM214 CD63 SIGMAR1 MLST8 DSE PLEKHM2 ZFP36 FNDC4 ADD3 ARHGEF10 SYS1 PLA2G12A MAP1LC3A EXOSC3 PMP22 SQSTM1 C1QTNF7 DBN1 PCNX2 SDHD IFT22 FUT8 PDGFRA C1QTNF5 RPL41 TOMM6 MT-ND2 BICC1 TMEM230 PXK PMVK SLC2A10 GLT8D2 FAM180B TPGS2 SLC75A1 CNIH1 PPP3CB MRPL40 TMEM220 RNF187 GLIPR2 AZI2 CUTA TMEM223 ZNF280D RPL24 MARVELD1 SNX27 C19orf53 EIF4E2 PDIA4 CTHRC1 KIAA0930 LTBP2 VKORC1L1 CLPTM1 CIRBP ALDH3A2 PMF1 GID8 COPS4 ERP29 TOM1 LCMT1 SEMA3C SESTD1 LRP1B MAFB DYNC2LI1 CCDC107 MRPL27 FAF2 FLT3LG LOX FMO1 MRPS24 TMEM258 TADA3 FBLN2 CPQ RPL35A SVBP DENND10 TMEM60 DNAJC4 SSR1 TIMM9 SMAD3 RPS12 EMC4 ATP6V1B2 GSTM2 ALDOA RPS5 PRELID2 MED8 PRDX1 RFNG UQCC3 PID1 TCAF1 CRLF1 MRPS25 ERCC1 DPP7 ATP5MC1 SLC43A3 ARL16 TPRA1 RPL11 PHGDH TCEA1 AKT1S1 UGDH TMEM14B FUOM ZFTRAF1 SNX29 FGL2 ANK2 C1orf198 ZFAND5 SVEP1 MT-ND4 RPS9 ZNF703 MRPL24 AKIP1 CDH11 SEC31A MRPL15 LUM AHCYL1 GSN DHRS1 P3H3 LAMP2 SPON2 TPGS1 RSRC1 ELANE CD248 COPRS CCPG1 SOD2 DDOST GLUL ITGAE RPL4 EIF3I MMP14 LZIC RAB28 BTD PTGR1 RPS23 SMARCD3 CNIH4 LRRN4CL C1GALT1 GPC4 EEA1 TEX264 COA5 SAMD4A PHPT1 SPPL2A DHX29 HM13 CUEDC1 SLC25A36 PDGFD DENND2B SLC35F5 THYN1 RABEPK NBL1 KIAA1586 CHRDL1 CHCHD2 SLC25A43 TARS1 MYC SDC2 GABARAP YIPF5 CCS FBLN1 EEF1AKMT2 FUNDC2 SSC5D ZNF511 GLT8D1 ENO1 CHPF SEMA3A PIP4P2 DIXDC1 STAT6 SLC35A1 MITF RARRES2 PTEN LYRM9 CBR1 JTB HILPDA C8orf82 DAB2 SEC22B SCARF2 NEK6 CLU AP1S1 CYBRD1 CARS2 TCF7L1 MOCS2 CCDC146 SFRP1 LMO3 SELENOS CRY2 THBS3 FOS C12orf76 ADI1 PRICKLE2 TOB2 ALG2 ADH1C RPL37 ANXA1 RPL12 PSMA4 CNTFR CDC14B SDK1 TFDP2 LMAN1 DAD1 C2 RUSF1 REEP5 NUDT2 EFHC1 NME2 PDCD7 PDZD11 DIMT1 TMEM9 NPTN MARCHF3 SMARCA1 SURF4 SLC15A4 COL6A2 RBIS FN1 ST13 HSD17B10 KDSR TMEM175 RACK1 TP53BP1 IL6ST TMEM106C GSTP1 DHRS7B CHST7 CCDC6 MMP23B AKR7A2 RAB40B CCN2 ANXA5 C7 THRA SLC39A1 BASP1 CTDSPL MRPS12 PSMC5 PPIB LAMB2 CCBE1 RPL10 NDUFA13 POGLUT3 PPP2R1A ADAM9 DLG2 PARK7 SDCCAG8 CHL1 XBP1 LDHB PRKAG1 NPEPPS CIZ1 LSP1 GSTA4 DNAJC19 TMX4 GXYLT2 MT-ND4L AK3 TBC1D9B ACOT2 ERAL1 SSPN ANXA4 POP5 QSOX1 CDC37L1 TMEM50A SDF2 XG PLD3 PLXNA4 LMF2 SCMH1 CISD1 ADM ADK AKT2 SLC19A2 SLC39A7 KDELR2 PTPRA SF3B3 EMC7 CD34 RNF7 ITIH5 DLGAP4 PPDPF TPPP3 LYRM1 PTX3 MRPL37 ISCU CIBAR1 SAV1 SCFD1 SLC38A10 PGM1 MRPL10 TTLL3 SH3RF1 PLPP5 ADAMTSL1 NOVA1 PTPRS FOXP2 TMEM119 TWIST2 MRPL51 PDGFRL PCDH18 MT1A ACAT1 IRF2BP2 SNUPN PAM16 APOC1 HIBCH SAT2 USP11 PIGP EZH1 RASD1 SEC61A1 ADGRD1 EEF2 SMIM7 PERP AADAC PEX2 COL3A1 TIMM13 WIPI1 WDR41 CFAP36 TNXB UROS CEBPB THY1 BAG3 ZNF358 PLAT PEX19 SH3D19 CST3 PRADC1 WHR1 KRT10 INAFM1 ASB13 TALDO1 RPLP1 PCBD1 SGCB TSPAN4 MRPS33 MTREX NUDCD2 NMRAL1 LEPR MRPL16 CENPX MRPS26 ZNF438 BMP4 WARS2 GNPDA1 MTURN TMEM167A SLC2A4RG TMCO1 CMTM3 DOCK7 RPS4X SHISA4 JOSD2 CCDC152 CDK4 CREBZF TMEM203 MT-CO3 DNAJB12 LYPLAL1 STEAP1 PLAU ITM2B ARF4 ISLR MPST DAP CAB39L CEBPZOS G6PC3 CTSF CRIPT NBPF1 ERGIC2 PI16 CTSO TMEM208 B4GAT1 GCSH AMOTL2 PIK3R1 SOBP SHOX2 ATRAID SPATA6 CRYAB TRAPPC5 EMX2 NME4 TRAPPC6B SERPINF1 OXLD1 VASN NUMBL SELENOF MASP1 STK16 MAN1B1 ANTXR1 RXRA LDAF1 EXT2 HDAC4 ANXA2 LEPROT GOLM1 ERG28 PODN RRAS2 NFIA TXNDC15 HIBADH TTC3 NCOA7 SEMA3D ACVR2A CCNDBP1 RECK USE1 EMILIN1 FAP IRX1 TMEM43 FBL NOTCH2 COL1A2 ABHD14B RABAC1 PRKG1 RIMOC1 SAR1A ARL2 RPS11 ROBO3 MLF1 DCN PLEKHJ1 LAMP1 MTAP OPHN1 CCDC80 PCED1A ASPH PRDX4 TMEM120A FIP1L1 MYO1D TIMP2 EXOSC4 MRTFA AASS CALU DHRSX LTBP3 ATP5PD TP53I13 CCNB1IP1 CNOT12 BOD1 DCTD PCOLCE2 TIMP1 DEXI PER2 HSBP1 IMPDH2 DERL2 PTGIS BNC2 ETFDH SRGAP1 CRAT MT-ND1 C3 PREB TMED10 ARL3 GFER SEPTIN1 PCYOX1 MPZL1 LAMA2 BTBD2 COPS7A DYNC2H1 C17orf58 RBBP7 SCRN2 CLEC3B THRB GOLIM4 SLC27A1 FBN1 SCARA3 RPS8 ATP5MC3 MXRA8 PNISR TMEM59 OSR1 ROBO2 ELOF1 CD276 UBE2H P4HA1 DSEL USO1 COPB2 RANGRF SLC35H1 ZFPM1 TWSG1 AXL CLN5 DESI2 SERPINE1 RPL7A C15orf61 MZT2B ANTXR2 AHCY EIF2B3 ERLIN2 CBX1 APOE CYB5A REX1BD SNX17 LDOC1 AMFR NABP1 TUBB6 CRABP2 RPL14 WNT11 SPATA20 IFT57 FMOD BCL7C C6orf120 EIF4EBP1 MORC4 PGLS C1RL SERPINA3 JKAMP GADD45GIP1 MRPS6 CRISPLD2 PLPP3 ISM1 MZT2A SIL1 YBEY RTL8C MAN1A1 ANKRD36B EEF1AKMT1 USP33 PDCD5 MPC1 CD44 MID1IP1 TP53I3 SDHA SPOP MCRIP1 POLR2F MRPL9 SULF1 PCID2 SLX9 NUCKS1 PIGBOS1 RTL8B EID1 MRC2 DHRS12 NAV3 CD9 MDH1 PLTP P4HB NTRK2 C1R NCSTN RTN3 NDUFS4 APPL2 HLTF DHRS4 GOPC FKBP14 PALM KDM5B PAM HTRA1 NUPR1 CEP126 UFL1 ING4 CALD1 SLPI NDUFAF3 SUMF1 PLAGL1 ARMC10 SPART TGIF1 COMMD1 GINM1 NACA H6PD NDUFS3 TSC22D3 OLFML3 STUB1 TNFAIP6 SESN3 RASA3 GALNT11 TXN2 RPS24 SCARA5 AP1M1 ELN NPHP3 TET1 BSCL2 PCDHGC3 DCTN3 COL16A1 STMN3 BCL6 COPZ1 DMAP1 SIKE1 ACKR4 SUMO3 ERGIC1 IFT20 TRIP6 PDK2 PTRHD1 AAMDC UBL3 CREB3 GANAB RPLP0 PROCR CXCL12 COA3 SEC23A TXLNA IGFBP3 ERRFI1 ALDH6A1 SCARB2 SELENBP1 TMED4 RPL39 ARHGEF26 SPCS2 MBIP HNMT LRP6 APH1B DDT SMARCB1 MEDAG ANKRD36 MIF NUCB1 FAT4 ATG14 GUSB CAST TNFAIP2 GPC3 CENPT TMEM147 PSMG3 ATP6AP2 HCFC1R1 PSENEN UBE2E2 GRHPR C12orf57 SMPDL3A KCNT2 NDUFV1 RSL1D1 AHNAK TMED7 IFIT1 LPIN2 CACYBP UQCR10 HOXA10 SPATC1L MRPL34 DTWD1 STX8 CLN3 MGP DCBLD2 SLIT3 OSTC TMEM11 ADAMTS5 SDF4 GFPT2 LSM5 ADAMTS2 CYS1 GLO1 NME1 PRDX3 MRPS35 BLCAP PDZRN3 IL16 SSR3 TPCN1 EBNA1BP2 SERPING1 B4GALT2 ZNF704 C5orf15 TASP1 TNFRSF1A CHCHD1 DRG1 CMBL ANGPT1 STAM ALDH7A1 CD99L2 IDH3G CD99 COMMD4 OLFML1 COQ4 COMMD3 COL5A2 BIN1 ARL6IP5 BABAM1 SFXN3 CYP4B1 EFEMP2 CYP4V2 GPC6 RPL7 TFG UCHL1 AHNAK2 MMP24OS TBC1D2B MRPS2 BNIP3 UROD LRRC58 NDFIP1 ANG COL1A1 RAB5B MRPS7 TBX15 CCNI DDAH2 VTI1B NDUFA11 RPL32 TM2D2 VPS26B GSTM5 ASPN TBC1D17 FUCA2 BHMT2 TK2 AKR1A1 OLFM2 FDX2 FAM13A RPL8 SEPTIN11 BDH2 CYP27A1 ADA YIPF3 MTLN ARHGAP6 IER5L SLC25A12 NRIP1 MT-CYB ARHGAP12 YIPF2 ZNF581 SLC35B2 NFE2L1 NFKBIL1 MCFD2 NDUFAF8 COX11 TMEM35B PTPRG CLEC11A FAHD2A EXOSC7 JADE1 POLD2 RPL35 CERS2 SRPX SGF29 GAMT CCL2 TRIQK COA8 RPP25L GDI2 ARHGAP21 PTGFR GTF2H5 TSPO MVP ARHGAP10 NTAN1 UGGT2 SLC1A3 ITPA AGL LRRC17 CD302 KLHDC2 SPCS1 TCEAL4 AIP PCSK5 GAA VBP1 MFAP5 SOD1 CNPY4 PDE4DIP KANK2 AGPS TNC ZCCHC24 DALRD3 KRCC1 S100A4 ZC3H6 LRIG3 NID2 CERCAM ASPA GSC SPSB1 HDAC3 AGTR1 SS18 NR4A1 ITGBL1 ECHDC1 NDUFAF2 COMMD6 FBXO42 PPIE IL13RA1 BMPER BMI1 NOX4 ECM1 TIMM50 TULP3 NQO2 LMAN2 MAGED2 ZNF32 EIF2D CCN5 CABIN1 KLHDC8B NAAA PRR16 UNC50 PPM1M COPS2 PLA2G5 ARAP1 SMARCD2 PRKCSH BMERB1 BGN HSD3B7 ZFPM2 MAP1B RTN2 POLR2H TMEM106B SERF2 ALDH1L2 MDP1 GLI3 WASL GALT LARP6 AHSA1 ARNT GAS1 GOLGA2 STK24 TSPAN31 COPZ2 EMG1 EHBP1 PRRX1 SNTA1 TPST1 ATP6V0E1 CELF2 SYNE3 FMC1 ALDH9A1 PDPN FIBIN PRNP CRLS1 CZIB GLB1 LGALS1 TTC14 ERGIC3 GNPTG PPL GSTM3 KDELR1 NFIB ABCA8 EVA1B OAF HDDC2 FEZ1 NIPAL2 SNAI2 DPYSL3 ZNF521 TPBG TCEA3 TIMM22 RPL13A PLEKHA5 C6orf89 MFAP2 AGTRAP CAPG SCP2 HOMER3 SLC39A13 KLHDC3 CHID1 TMX3 RAB30 C19orf12 EI24 ALDH2 MIA3 RPL29 IFNGR2 MORF4L2 MAN1C1 UBE2E3 COPS8 ABHD14A PIGF RFTN1 CTDNEP1 HMGN3 REV3L MACROD1 PHLDB1 CNTN3 FAM3C ACAA2 TAX1BP3 BTBD6 MYL6B FAM162A PAF1 SMPD1 MAGEF1 PIGC CPNE3 AKR1C1 MAN2B2 SMOC1 HMGN2 PTGDS MRPS21 PPP1R14B SEC13 GOLM2 DECR1 CNN3 SLC5A3 SFRP2 RPS18 TCTN3 DPM2 TRAM2 LMBRD1 PRRX2 MTCH1 MME CYP26B1 TMEM222 DLST MRFAP1 METTL26 IGSF8 GEM CDK14 IL11RA PHYHD1 PTOV1 UAP1 FAM3A PLAAT4 FKBP11 CYB5R1 MVB12A DNASE2 ITM2C PKD2 PLBD1 SOX5 EXOC7 OAT COL6A3 FGF10 ANGPTL1 SNRPA QTRT1 PCMTD1 ARID5B REXO2 TEAD1 SGCE IL15RA ADAM33 BEX3 TWIST1 SSBP3 TMED3 SMIM26 SERPINA5 PMM1 ACOT13 KCND2 PYM1 ARHGAP1 PRDX5 ANKRD35 GPX3 ADH1B ZDHHC7 NAGLU TMBIM6 RPS13 TM2D1 SRPRB SLC44A1 LMNA OS9 ZC2HC1A SGCD OGFOD3 GGT5 RARG SPNS1 MRPL55 MRPL4 AP2A1 CCT7 GPX4 ANKRD36C SAMD4B SLC25A6 IGFBP4 SUPT16H ATL3 PROS1 CFH TMEM101 MRPL36 FKBP9 MED29 S100A6 LAMTOR3 ABL1 NOB1 SMIM20 RPL19 HACD4 NOP16 SH3GL1 L3HYPDH TMED5 TMEM18 NECTIN3 DDR2 CAMK2D RPL17 SLC66A3 NIT2 TCTN1 CPXM1 CPED1 VTA1 POLR2L ACO1 CREBL2 RHOBTB3 SNX5 SELENOP EXOSC1 CHST14 FBLN5 MAGI2 CDIPT TTC32 HPF1 TOMM5 RPA2 RRAGA PARD3 COPG1 PLXDC1 RGMA PEBP1 KAZN HACD3 SPAG16 EPHX1 TLN2 SMIM10 THOC7 ITM2A ZDHHC4 FBXL12 CFB CSF1 CNN2 HYI UBA1 COL12A1 ARL2BP ARRDC3 RHOQ ACKR3 C11orf68 SWI5 PLGRKT FSTL3 PDP1 TRIO ARMCX1 FHL3 COL14A1 MCUB LGALS3BP RAB11B STOML2 PSMD9 THBS2 NEK1 WBP4 NHSL1 JAZF1 OGN BLOC1S4 PIGK ECHS1 EIF3F SFT2D1 ABCA6 PSMG2 TMEM176A ISOC2 DEPP1 ACBD6 HIGD2A HEBP1 PTPRD CILP YIPF4 VIM PAMR1 SUMF2 COMT TATDN1 MTHFS TMEM216 TSKU ERI3 ZNF385A VKORC1 TMED2 LOXL1 TXNDC5 KIAA2013 TUSC1 CCN1 EPN2 CBLB ATXN7L3B TMEM161A VEGFD MXRA7 IFT52 PFN2 ATP5MF IL17RC PGAM1 PTRH2 CNPY2 DNAJB1 EGFR MSX1 NAALADL2 PARD3B OPTN TRPT1 DSTN CRYZ TCF7L2 HADH
Column: CTM2-16-e70918-s001.xlsx-Table_S2_ASC_molecular_signatur-Unnamed_1

Paper: PMC13811857
